Paper: PMC11129944
Gene lists read by software from the paper's tables and supplementary files (Rummagene). Names were converted to human gene symbols, whatever the organism studied; row order is not kept.

Column: 41366_2024_1466_MOESM1_ESM.pdf-0-Unnamed_0
Genes (5): GDF15, ADM, B2M, TIMP1, SERPINE1
